Paper: PMC8165228
Gene lists read by software from the paper's tables and supplementary files (Rummagene). Names were converted to human gene symbols, whatever the organism studied; row order is not kept.

Column: Data_Sheet_2.XLSX-Level_3_variants-Gene
Caption: to three filtering levels with increasing stringency and designated as follows (Figure 1 and **Supplementary Data 2**)  Whole-exome sequencing results of 8 canine osteosarcoma cell lines and one matched FFPE tumor sample: Level 1, Level 2, and Level 3 variants  Click here for additional data file
Genes (235): ATR CRTC3 AR NUP214 ARID2 CNTRL ELF3 TP53 CDC73 PTPRC CASP9 NUMA1 NOTCH1 PML ZMYM3 TSHR ALK ERCC2 CUX1 PIM1 WRN CCND1 MAP3K13 NSD2 DICER1 SDHAF2 ACSL6 MAML2 PIK3R1 RANBP2 PPFIBP1 KIAA1549 BRCA2 SDHA RAD51B FKBP9 SH2B3 DAXX WNK2 PTPRT HOXC13 AXIN1 HNF1A MED12 NOTCH2 TRAF7 ABL1 IL7R ERBB3 MET TNC RNF43 BRD4 KRAS AKAP9 BCL11A TPR STAT6 MYD88 PABPC1 ARID1A NONO AFDN BCL9L POLD1 CHD4 KLF4 ANK1 ERBB4 HEY1 SETD1B PREX2 SND1 NFIB TNFAIP3 ZNF331 CDX2 TP63 N4BP2 KMT2C SPECC1 PDGFRB BCL6 TRIP11 CNBD1 TERT SALL4 LRP1B FANCA CSMD3 DNM2 CHST11 JAK1 ARHGEF12 PRCC CEP89 PRF1 KMT2A NR4A3 APC NCOR2 ELL ATP2B3 RARA RBM15 PPP6C SETBP1 MYH11 HIF1A FOXO3 IKBKB NCKIPSD THRAP3 RNF213 FLNA TSC2 ABL2 PLCG1 AFF3 VAV1 NTRK3 WDCP CLTCL1 FLT4 CREBBP CSF3R NTRK1 NFATC2 CBLB TET1 EZR EPHA7 FOXP1 ELN BCOR BCL9 CIITA TRRAP CD79B PRRX1 POLG ELK4 NIN MUTYH EGFR MGMT KMT2D MEN1 BRCA1 PDE4DIP PATZ1 FANCD2 UBR5 SKI DDB2 KDR FES NFE2L2 NF1 ASXL1 SETDB1 ETV6 PAX8 KDM5A BIRC6 CBFA2T3 EED CLIP1 PRDM2 ZFHX3 BAZ1A PAX7 PBRM1 PMS2 EWSR1 DEK FBXW7 CD79A CCDC6 ZNF521 CREB3L1 ZNRF3 MUC4 CRNKL1 CIC NCOR1 MYC TET2 SMARCE1 PTCH1 PTPRK FAM135B BCR TFRC CASP8 ARHGEF10L DDX10 EPS15 TFG POLE EXT1 PRPF40B PLAG1 COL3A1 COL2A1 FANCC TCF3 GLI1 CAMTA1 ZMYM2 OLIG2 KEAP1 MITF BMP5 PIK3CA MYO5A SH3GL1 ZBTB16 FAT4 GAS7 BCL3 CNTNAP2 TBL1XR1 NDRG1 FAT3 DDX6 FOXO4 DCTN1 FLI1 MYCL ACKR3 NAB2 NFKB2 LARP4B FGFR4

Column: Data_Sheet_2.XLSX-Wall_FFPE_exonic_nonsynonymous-Unnamed_7
Genes (777): SNAP29 DST HOXA10 SYNE1 STXBP1 NSMCE4A LRRIQ4 GAREM2 HTR2B FARP1 TMEM129 RRAGA MRM3 TENT5B TNK2 DNAH9 CLDN19 PLXNA2 VCP HMX2 PPP1R12C LRRC71 PTCD2 PROX2 HPN ZHX2 INTS3 TTYH3 SIMC1 TRIM17 KCTD20 PAX8 A4GNT SLC17A5 LRRC66 ATP9A PAN3 SLC6A17 PIGX WFS1 MYT1L COL20A1 PPARGC1A HSPG2 SGO2 NAV1 POMC PLEKHG2 DNAH2 ITGA2B AFAP1L1 RBM15 PTPN23 PLEKHG4B GTF2F1 MAP4 DIDO1 BAG3 INCA1 FIBCD1 ASMT MAN1C1 ORC4 FLOT1 ADORA1 AOC3 SELP PROK1 GTPBP2 GOLGA3 DCXR ABCB9 CCN4 UBAP2L GAPDH SLC25A47 DHRS13 SLC45A4 RYR1 SALL3 SYT16 TAGLN TP53TG5 LCOR SPEF1 CPXM2 ADCY8 CHTF18 SHARPIN ELF3 WHRN CEP57 WDFY3 NTN3 NMRAL1 DEDD PRSS8 NKD1 EXOC4 TEKT2 PLXNB1 ZNF470 CACNA1G ATAD5 ALOX15 DYNLT4 ELFN2 COL16A1 TXNDC11 MYO5A EPS8L1 AWAT1 VPS16 SLC22A23 ZFHX3 UBR4 ISM1 ARHGEF26 SNAI1 MYBPHL NCOA3 MKI67 CIAO3 DDX51 LOXL3 MORN4 PPP1R13B ERN2 ALDH3B1 ANKIB1 DNAJC18 NKPD1 CENPB PHF13 MIEF1 ASB10 LACTBL1 NFIC UGT1A6 LRRN4 YLPM1 WNT1 KMT2C IHO1 TRANK1 TASOR2 ARV1 AP3M1 EED ZNF691 FCGRT HGFAC HHEX OBSL1 ABCC8 KIAA1958 AFDN SLAMF6 TTN CCL27 UBE2S ACER2 KNOP1 SLC9A5 AFF2 CUX1 TNS2 DDN CDH23 SEPTIN4 CSMD1 ZMIZ2 MYLK PRR14 TINAGL1 ITPR3 TACC2 RPL4 MEOX1 FBXL18 KBTBD12 EXPH5 DDX19A VPS11 COL15A1 KCNAB3 ANKS6 PKN3 PPIP5K1 GALNT2 PRKD2 DENND2B CCDC87 CCDC88C ART5 SCN11A NME6 WNT16 HECW1 DSG2 NOP9 SDHAF2 TMEM106C SPTBN1 ARHGEF19 NCAPH2 SLAMF9 KLHL17 TMEM120B TTC28 DDX10 ZNF445 PTCH1 SCLY TEKTL1 NHERF4 SLC4A2 DHH ESYT3 ZNF235 NEK8 LZTS1 KRT3 SLC39A2 ACAN PHF3 ZYX PFKFB1 LLGL1 FGF19 ADCY5 ADAM9 TP53 ATG16L1 URB2 IFNLR1 RAB11FIP2 FBXL6 CBARP ASIC4 FXYD3 CPSF6 ZNF579 EPHX1 CPSF1 ATXN7L1 ZNF521 ACLY PTPN12 CC2D1A OR2AE1 ZNF648 FAT2 VARS2 ITGAM CCNB2 COL4A3 AUTS2 ARFIP2 UBA7 ATG3 KCTD1 TSPEAR SLC35F2 CRACR2A SALL2 PPP1R1B PPIL1 CCDC78 GPANK1 HSPB3 HEG1 KIAA1549 SYCE1 NCAPG2 ZC3H13 ATXN2 KMT2D NUP88 CELSR3 TAB2 ZBTB16 MBD5 SLC6A12 YJU2 FOXM1 HMCES NPHS1 USP49 ANXA3 TRAF2 SCN10A WDR87 PHC1 BCL6 KDM3B TRMT1 PRRC2A CXCR3 TRPC7 PIR ZNF609 PCDH15 DAPK1 CDH15 FRMPD3 PCK1 MCM3AP SRCIN1 ARVCF CTTNBP2 CIC LARGE2 GEMIN2 LRRC45 KLF3 PLEKHG4 VARS1 CCDC17 UNC93B1 PGAP1 FASN RDH13 TUBG1 OR10S1 ARHGAP44 BOC FFAR2 UMOD IPO9 DIP2A PITPNM3 CHRNB1 NIBAN2 AGER DBNDD1 GSDMC DPAGT1 TLR9 PTPRT CHAT GDF15 RCVRN LIPF GBA1 CDH3 ILF2 TRIM56 SYNPO2L ADGRA1 INKA1 STAMBP RAD51AP1 FHL3 GADD45A CDIP1 BAZ2B MFSD2A MDC1 CPT2 HROB TKFC GGACT OPTC WFDC2 BNC2 PCSK5 GRAMD2A TRERF1 DHX34 C1QB PGAP3 CTXND1 MAGI2 NEB KMT2A CLCN5 LAMB2 SUGP2 NEXMIF RNF151 PRDM12 MBTPS1 ANXA4 EDC4 PRMT2 FARP2 RERGL RAG2 FER1L5 VWA5B2 EFTUD2 MARCHF6 BBX KLK4 YARS1 WDR81 ACTL7A IL7R FLNC LRRC59 CCDC61 GMPPA PLCH1 GIGYF1 CD1C GNB2 POLG ROBO3 PEX11B MMP11 RIPK2 TMC4 SH3RF1 SIN3A CAND2 MAST2 ACVR2B MACF1 SLFNL1 PHF1 CELSR2 CAVIN1 PAPPA2 TNC FGFR4 MYO18B ARSI NIT1 ZNF608 ZMYND10 ACOXL CLIP4 TADA2B LDLRAP1 FAM171A1 ADGRB1 EHBP1 POGZ DENND6B ATP10B TUBB6 AKAP1 ARAP3 UBXN8 RTCA GZF1 FABP6 ZNF213 NEK6 IL17B PEX26 NCOR2 MYH10 ASXL3 NOL6 AKAP9 ZBED1 SLC35A5 SLC22A13 VPS13D RAB33A AKAP3 ERGIC1 AHNAK GPATCH4 IQCN SEMA5B NOCT SLC1A6 TPI1 RTP4 EPB41L2 KCNA1 EPHA2 VWDE EPM2A STON2 RIPOR1 ARHGAP8 TECTA CFAP206 MEP1A MED13L KCNH3 FAM163A ETFB FREM2 ALOX15B DEPTOR BAG6 RABGAP1 CSRNP2 DHX58 CSNK1E SUSD2 TCOF1 ZRANB3 PAN2 KRABD3 GDF9 UNC80 IL17F CASZ1 STOX2 FBLN1 TRIP11 ZNRD2 CHCHD2 COQ8B PREPL UNC5C ADGRA2 MTCL2 DXO GUCA2B EXOC3L4 RPS6KL1 ARID1A ABCC10 PANX2 MRC2 ATXN10 ACE PI4KB SDHA GRM7 BCR ITPKB FOXO4 PCSK7 KIAA0232 GRM1 SLC15A4 SLC38A8 PACSIN1 ZNF653 TNFAIP3 APOBEC2 PPOX DHX29 CCNT1 MPEG1 DECR2 TTF2 GZMK COBLL1 COL17A1 ADGRL1 LPIN3 GPAT2 PITPNM2 CPN2 SURF2 CCDC85B TMEM171 RAB11FIP5 TMPRSS4 ADAMTS13 SAMTOR LRTM2 ROBO4 CILP TECR ICAM5 NCKAP5L ZNF565 RAPGEF5 RINL FBXO42 EXT1 LRWD1 PRR14L ALK UNK ORC3 SAMD11 ACOT6 ZBTB21 LAMC2 IRGQ SCNN1G POLR1F SKIC2 HACD3 NCAPD2 STARD8 NXN DDX60 KIFC3 ETV6 IL31RA MYD88 FHAD1 KIAA1328 PDE11A KRT82 UNC5A ATP10D ZSWIM9 TRIM36 RBP3 SERPINA9 C9orf78 MDH1B SBF1 IRF2BP1 DMBT1 CGNL1 QRICH2 FAM53B DIPK1C SORBS2 PLEKHM3 MED9 RCHY1 RIF1 CSNK2B HIVEP3 TTLL12 RNF157 FZD1 IFI30 RASGRP4 HEATR4 UTP23 GPER1 RRP36 POLR1H PLTP PDZD7 HMGCLL1 UBN1 RIPOR3 CATSPERG TTLL6 ARPP21 UROD R3HCC1 MIA3 SPECC1L DSTYK POLH MPIG6B ABCC5 YIPF2 SLC30A5 ABCA3 TBX6 ARMC5 MARS2 BTBD17 KLHDC9 AOC1 MEGF6 SYNM HJURP NUDT12 PES1 ARPC1A ATP6V0A4 ATP6V0D1 ASPH PSD4 RPF2 SNX27 NPAT COL7A1 SLC37A2 CNTLN ABCA5 PUM3 SLC37A1 ALKBH6 CAMK2A RUFY1 TSPOAP1 TBC1D2 LRRC4 EIF4ENIF1 NDOR1 TSNARE1 COL14A1 EXOSC4 DOCK10 SUMF2 EGFLAM DDX23 IFT81 MAMDC4 GAA SSC5D AZGP1 RNF208 HOXB5 KANSL1L HGSNAT KLHL9 LENG8 ZNF322 ZSWIM8 SNAPC4 PTPRN CPSF7 ADAMTS4 PODXL2 CNNM1 ZNF143 MAPK15 TNNI3 THBS3 IFI35 RGS19 CDK5RAP2 SEMA3B MAGEB10 HFE EVA1B CDK5R1 FHOD1 ADGRG5 ITGA1 POU2F1 SNTA1 NCAM1 EPHA7 DYSF SALL1 ELANE DUOX1 MATN4 NOP16 AGPAT1 HOXB7 RGL2 AMPD2 EPHB4 MYL1 PHLDB1 DSN1 RERE OR13C2 ALMS1 MAP3K9 OR10G9 BCL9L MON1B SRPRA LAMA4 MYOZ3 CAPG ZNF576 KIF24 ZNF575 PCNX4 USP42 DOCK3 SOX30 ELK4 STEAP3 ARRB2 SCRIB SHE SSMEM1 MLH3 BOD1L1 PLIN4 FARSA COL6A5 FBXW12 MYPN LRRC8D PRXL2B CORO1C MAP1B KCNJ10 PIGB

Column: fvets-08-666838.nxml--Gene
Caption: Cancer Browser, eight genes, encoded by 21 variants, were retrieved in Level 3 genes (**Table 1**)  List of putative driver genes and variants across all the cell linesPTCH1LRP1BARID1ANFATC2TET2PIK3CATP53MED12
Genes (8): PTCH1 LRP1B PIK3CA TP53 TET2 ARID1A NFATC2 MED12

Column: Data_Sheet_3.XLSX-List_genes-TP53
Caption: variants encoding for genes commonly mutated in human and canine OSA were also prioritized (**Supplementary Data 3**)  List of known osteosarcoma-associated gene in dogs and humans  Click here for additional data file
Genes (71): CDK4 DLG2 ATM PTEN MTOR CD274 CDKN2A BLM ALK FANCA CCNE1 KRAS MMP2 CDH1 CXCR4 FAS NTRK1 TSC2 CDKN2B PIK3CA PTCH1 PALB2 RUNX2 MLLT3 PDGFRB NF1 ERBB2 MYC TP63 BRCA1 CDK6 RHOC BRCA2 PMS2 SMAD4 NOTCH1 SETD2 MSH6 TNFSF11 DMD RECQL4 MDM2 RET ATRX RUNX1 TGFB1 AKT1 NRAS CARD11 NF2 MT-CO2 NFIB MMP9 FASLG IGF1 MET TUSC3 RB1 EGFR MSH2 SDHA COPS3 GRM4 WRN APC VHL EZR SDHB CTNNB1 AFF1 CXCL8

Column: Data_Sheet_4.docx-1-Genes
Caption: alignment to the canine reference genome was successful for 86% of the cleaned reads (**Supplementary Table 3**)  RNA sequencing quality control, trimming and alignment data  Click here for additional data file
Genes (27): EZR TSC2 NFIB NF1 TP63 GRM4 PIK3CA TP53 BRCA1 PTCH1 TGFB1 EGFR DMD BRCA2 NTRK1 KRAS DLG2 SDHA NOTCH1 WRN MYC MET PDGFRB FANCA PMS2 ALK APC
